Paper: PMC10088154
Gene lists read by software from the paper's tables and supplementary files (Rummagene). Names were converted to human gene symbols, whatever the organism studied; row order is not kept.

Column: 12886_2023_Article_2906.nxml--Unnamed_0
Caption: the potential correlations between CT parameters and various laboratory findings in JSLE patients (Table **6**)  The associations between choroidal thickness and laboratory tests in JSLE patientsCRPESRALTASTScrCKCK-MBds-DNAC3C4IL-2IL-4IL-6IL-10TNF-αINF-γIL-17 A
Genes (9): C3, C4A, CRP, ESR1, GPT, IL10, IL2, IL4, IL6
